Paper: PMC3046345
Source: Rummagene, which extracts columns of genes from supplementary tables. Genes are given as human symbols even where the study used another organism, and not in the table's order.

Column: 414_2010_545_MOESM1_ESM.doc-0-Gene
Caption: PCR primers for the initial screening of target genes (CALML5, CDSN, DCD, DSC**1**)  (DOC 54 kb)
Genes (15): ACTB B2M CALML5 CDSN DCD DSC1 FLG GAPDH KRT1 KRT10 KRT2 KRT9 PPIB SCGB2A2 UBC
